Paper: PMC9089190
Gene lists read by software from the paper's tables and supplementary files (Rummagene). Names were converted to human gene symbols, whatever the organism studied; row order is not kept.

Column: fnut-09-841800.nxml--Gene
Caption: metabolism, we examined the mRNA expression of genes related to lipid metabolism using qRT-PCR (**Table 6**)  Effects of buffalo and cow milk on the expression level of genes involved in the hepatic lipid metabolism in high-fat diet fed mice (n = 6)Alpha 2-actinCPT2ACOX3ACAA2ACACBACAT2SCD1SLC27A5
Genes (7): SCD ACACB ACAT2 SLC27A5 ACAA2 ACOX3 CPT2
